Paper: PMC12520680 (part 1 of 2)
Gene lists read by software from the paper's tables and supplementary files (Rummagene). Names were converted to human gene symbols, whatever the organism studied; row order is not kept.

Column: jci-135-184075-s170.pdf-2-Subject
Genes (9): FAU HTR1E RPS13 RPS18 RPS19 RPS20 RPS21 RPS25 RPS28

Column: jci-135-184075-s170.pdf-4-Probe
Genes (6): NTRK1 PRPH SCN10A SCN9A SOX10 TRPV1

Column: jci-135-184075-s175.xlsx-B_-_Top_expressed_genes-gene_name
Genes (150): A2M ACTA2 ACTB ACTG1 ADH1B ADIRF AHNAK ANGPTL7 ANKRD10 ANXA1 ANXA2 APOD AQP1 B2M C1R C1S C3 CALD1 CAVIN1 CD63 CD74 CD81 CLU COL1A1 COL1A2 COL3A1 COL6A2 COL6A3 CSRP1 CST3 CXCL14 DCN DDX17 DDX5 EEF1A1 EEF1G EEF2 FAU FLNA FN1 FOS FTH1 FTL GAPDH GSN HLA-A HLA-B HLA-C HLA-DRA HLA-DRB1 HLA-E HNRNPH1 HSPA8 IFITM2 IFITM3 IGFBP4 IGFBP5 IGFBP7 ITGA6 LGALS1 LRP1 MGP MPZ MYH11 MYH9 MYL6 MYL9 NACA PMP22 PSAP PTGDS PTMA RACK1 RPL10 RPL10A RPL11 RPL12 RPL13A RPL15 RPL17 RPL18 RPL18A RPL19 RPL21 RPL23A RPL24 RPL26 RPL27 RPL29 RPL3 RPL30 RPL31 RPL32 RPL34 RPL35 RPL36 RPL39 RPL4 RPL41 RPL5 RPL6 RPL7 RPL7A RPL8 RPL9 RPLP0 RPLP2 RPS11 RPS12 RPS13 RPS17 RPS18 RPS2 RPS20 RPS24 RPS25 RPS27 RPS27A RPS3 RPS3A RPS4X RPS5 RPS6 RPS7 RPS8 RPS9 S100A6 SERPINF1 SERPING1 SORBS1 SPARC SPARCL1 SPTBN1 SRSF5 TAGLN THBS1 TIMP2 TIMP3 TMSB10 TMSB4X TNS1 TPM1 TPM2 TPT1 TUBA1B TXNIP UBA52 UBB UBC VIM

Column: jci-135-184075-s176.xlsx-up-regulated_DPN-Gene
Genes (1497): A2ML1 A3GALT2 ABCA13 ABCC8 ABCE1 ABCF2 ABHD5 ABL2 ACBD7 ACP3 ACSL1 ACSL4 ACVR1B ADAM19 ADAM8 ADAMTS1 ADAMTS4 ADAMTS9 ADARB2 ADGRE1 ADGRE2 ADGRE3 ADGRE5 ADGRG1 ADGRG3 ADIPOR1 ADM ADPRHL1 ADTRP AEN AFF2 AGAP2 AGT AGTPBP1 AIM2 AK6 AKIRIN1 AKR1B1 AKR1B15 ALDH1A2 ALKAL2 ALOX12 ALOX15B ALOX5 ALOX5AP ALPL AMD1 AMER2 AMPD2 ANGPTL4 ANKRD1 ANKRD22 ANKRD30B ANKRD34B ANKRD37 ANKRD55 ANKUB1 ANXA3 AOC2 AP5B1 APBB1IP APOA1 APOBEC3A APOBEC3B APOBR APOL2 APOLD1 AQP6 AQP9 ARC AREG ARFGAP3 ARG1 ARG2 ARHGAP19 ARHGAP26 ARHGAP30 ARHGAP9 ARHGDIB ARHGEF16 ARHGEF26 ARID3C ARID5A ARID5B ARL11 ARL13B ARL4D ARL5B ARMC3 ARMH2 ARPC5L ARRB2 ARRDC3 ARSI ASF1B ASIC2 ASPHD1 ASTL ATF3 ATG101 ATG2A ATP13A3 ATP1A1 ATP1B3 ATP2C2 ATP6V0B ATP6V1B2 ATRNL1 AURKB AVPR1A AZGP1 AZU1 B3GAT1 B3GAT2 B3GNT5 B4GALNT3 B4GALT5 BACH1 BAG3 BAMBI BASP1 BATF BATF3 BAZ1A BBOX1 BCAS1 BCL10 BCL2A1 BCL3 BCL6 BDKRB1 BEND3 BEST1 BID BIN2 BIN3 BIRC3 BIRC7 BMP2 BMP8A BPI BRIX1 BST1 BTBD19 BTG1 BTG2 BTG3 BTNL8 BYSL BZW2 C11orf91 C11orf96 C17orf107 C19orf38 C2CD4A C2CD4B C2orf66 C3orf52 C5AR1 C5AR2 C9orf72 CA13 CA14 CA2 CA4 CABP5 CACNA1E CADM3 CADM4 CALCA CAMK1G CAMK2B CAMP CAPN13 CASP4 CASP5 CASS4 CBARP CCDC181 CCDC192 CCDC71L CCDC73 CCDC86 CCK CCL2 CCL20 CCL22 CCL3L1 CCL4L2 CCL7 CCNA1 CCNH CCNJL CCNL1 CCR1 CCR3 CCRL2 CCT2 CD274 CD300A CD300E CD300LB CD300LD CD300LF CD53 CD55 CD93 CDA CDC37L1 CDC42EP2 CDC42EP4 CDC42SE1 CDC7 CDH1 CDH16 CDH20 CDH7 CDK17 CDK2 CDK5R1 CDKN1A CDKN2D CDV3 CEACAM1 CEACAM3 CEACAM6 CEACAM8 CEBPB CEBPD CEBPZ CELF3 CEMIP2 CENPN CEP19 CEP85 CERS1 CFAP126 CFAP161 CFAP210 CFAP276 CFAP45 CFAP58 CFAP73 CFAP99 CFP CH25H CHAC1 CHD1 CHD7 CHIC2 CHIT1 CHP2 CHRM5 CHRNA10 CHRNE CHST15 CHST2 CHSY1 CHUK CIMAP1C CKLF CKM CKS2 CLC CLCF1 CLCN2 CLDN14 CLDN19 CLEC12A CLEC12B CLEC18A CLEC1B CLEC4C CLEC4D CLEC4E CLEC5A CLEC6A CLEC7A CLGN CMTM2 CMTM6 CNTF CNTNAP3 CNTNAP3C COL9A2 COQ10B CORO1A COTL1 CPD CPEB4 CPPED1 CR1 CRACD CREB5 CREM CRISP3 CRISPLD2 CRY1 CRYAB CSF2RB CSF3 CSF3R CSKMT CSNK1D CSRNP1 CST7 CSTA CTDP1 CTNNA3 CTRC CTSL CTSS CTXND1 CXCL1 CXCL16 CXCL2 CXCL3 CXCL5 CXCL6 CXCL8 CXCR1 CXCR2 CXCR4 CYB5R2 CYCS CYP27B1 CYP2W1 CYP4F2 CYP4F3 CYP7A1 CYRIB CYSTM1 CYTH4 CYTIP DAW1 DCAF13 DCLK3 DCSTAMP DCUN1D3 DDX21 DDX3X DDX60L DEFA3 DEFA4 DGAT2 DHRS13 DHX34 DIMT1 DIO2 DIPK1C DIRAS2 DKC1 DMP1 DMRTC2 DNAAF1 DNAH17 DNAJA1 DNAJB1 DNAJB9 DNAJC2 DNAJC27 DNASE2B DNER DNTTIP2 DOCK8 DOK3 DPEP3 DPH2 DPH3 DPP10 DRC1 DRC7 DRP2 DSCAM DUSP1 DUSP14 DUSP15 DUSP2 DUSP5 DYNLT4 DYRK3 DYSF E2F3 E2F6 EAF1 EBNA1BP2 ECHDC3 EDNRB EEF1AKMT4 EFHD2 EFR3B EGFLAM EGR1 EGR2 EGR3 EHD1 EIF1 EIF2S1 EIF3J EIF4A1 EIF4A3 EIF5 ELAPOR1 ELF1 ELL ELL2 ELOC ELOVL2 ELOVL5 EMC6 EMP1 ENDOU ENKUR ENO1 EPHB1 EPOP EREG ERMN ERN1 ERRFI1 ERVMER34-1 ESRP1 ETF1 ETNPPL ETS2 EVI2A EVI2B EXOSC4 EXTL1 F12 F2RL1 F5 FA2H FAIM2 FAM107A FAM107B FAM110C FAM169A FAM177A1 FAM53C FAM81A FBXL13 FBXL16 FBXO5 FBXW10B FCAR FCER1G FCGR2A FCGR3B FCN1 FCRLB FEM1C FFAR2 FFAR3 FGD3 FGF1 FGF4 FGFBP2 FGR FJX1 FKBP5 FMNL1 FNIP2 FOLH1 FOLR3 FOS FOSB FOSL1 FOSL2 FOXJ1 FOXO3 FOXQ1 FPR1 FPR2 FRAT1 FRAT2 FRMD8 FSTL3 FURIN FUT7 FXYD6 FYB1 G0S2 GABARAPL1 GABPB1 GABRG1 GABRQ GADD45A GADD45B GADD45G GALNT14 GAPT GCA GCH1 GCLM GCM1 GEM GFPT2 GGCT GGN GJA1 GJB1 GJC3 GK GK3 GLA GLDC GLDN GLIPR2 GLT1D1 GLUL GMFG GMIP GNA13 GNAI3 GNAT1 GNAT2 GNG5 GNL2 GNL3 GNPNAT1 GP5 GPAT3 GPATCH4 GPM6A GPR132 GPR141 GPR160 GPR183 GPR27 GPR3 GPR37L1 GPR65 GPR84 GPRC5A GPSM3 GRAMD1B GRHL1 GRIA2 GRIA4 GRK6 GRPEL1 GRWD1 GSDMC GTF2B GTPBP1 GTPBP4 GUCY2F GYPB H2AX H3-3A HAL HAMP HAPLN2 HAS1 HAT1 HBA1 HBA2 HBB HBEGF HCAR2 HCAR3 HCK HCLS1 HELZ2 HEMGN HES6 HHLA2 HIF1A HIPK3 HK2 HK3 HLA-C HLA-G HLX HMGA1 HMGCR HMOX1 HMX3 HNRNPAB HNRNPF HOMER1 HPCAL4 HPR HRH2 HS3ST3B1 HS6ST2 HS6ST3 HSH2D HSPA6 HSPA8 HSPA9 HSPD1 HSPE1 HSPH1 ICAM1 ICAM3 ICAM4 IDI1 IER2 IER3 IER5 IFI16 IFI30 IFITM2 IFNGR1 IFNGR2 IFRD1 IGF2BP2 IGF2R IGLON5 IGSF1 IGSF22 IGSF23 IGSF6 IL10 IL11 IL13 IL13RA2 IL17B IL17RA IL18R1 IL18RAP IL1A IL1B IL1R1 IL1R2 IL1RAP IL1RN IL20 IL27 IL33R IL36R IL4R IL6 IL6R ILF2 IMP4 INHBA INKA2 INPP1 INSC INSIG1 INSL3 INTS6 IPMK IPO4 IPO7 IQCJ-SCHIP1 IRAK2 IRAK3 IRF1 IRF7 IRS2 IRS4 ISG20 ITGA5 ITGAM ITGAX ITM2C ITPKC ITPRIP IVNS1ABP JAK3 JAML JMJD6 JOSD1 JPT1 JUNB JUND KBTBD8 KCNA1 KCNE1 KCNE5 KCNG1 KCNG3 KCNH3 KCNJ11 KCNJ15 KCNJ2 KCNJ3 KCNK12 KCNK17 KCNK5 KCNK9 KCTD11 KCTD4 KDM6B KIAA0040 KIAA0319 KIAA0513 KIF19 KIF1A KIF21B KIF23 KIF5C KLF10 KLF15 KLF16 KLF4 KLF6 KLF9 KLHL15 KLHL2 KLHL21 KLHL32 KLK6 KLK7 KPNA2 KRT14 KRT2 KRT23 KRT7 LAMB3 LAPTM5 LAT2 LCN2 LCP1 LCP2 LCTL LDHA LDLR LGALS9C LGI3 LHPP LHX4 LIF LILRA1 LILRA2 LILRA5 LILRA6 LILRB2 LILRB3 LIMCH1 LIMK2 LIPC LIPG LIPN LITAF LMCD1 LMNA LMNB1 LONRF1 LONRF3 LPAR2 LPAR3 LPL LRFN1 LRG1 LRP2 LRRC10B LRRC25 LRRC59 LRRK2 LRRN1 LSMEM1 LST1 LTB4R LY6D LY6G5C LY6G6C LY6K LY96 LYAR LYN LYPD5 MAB21L3 MAEL MAFA MAFF MAK MAK16 MAL MAP2K3 MAP3K15 MAP3K8 MAPK8IP1 MAPKAPK2 MARCHF10 MARCHF3 MARCKSL1 MARS2 MAST3 MAT2A MATN1 MB21D2 MBL2 MBOAT7 MBP MCEMP1 MCL1 MCOLN3 MCTP2 MEDAG MEFV MEGF11 MEGF9 METRNL METTL1 MFAP3L MFSD2A MGAM MGAM2 MIDN MLF1 MLIP MLKL MLLT11 MLNR MMD2 MME MMP10 MMP19 MMP25 MMP3 MMP8 MMP9 MNDA MOB3C MOBP MPO MPZ MPZL3 MRPL32 MRTO4 MS4A3 MSRB1 MSX2 MT1A MT1E MT1M MT1X MT2A MT3 MTHFD2 MTHFS MTRF1L MX1 MX2 MXD1 MXD3 MYADM MYBPC1 MYBPC3 MYBPH MYC MYD88 MYH8 MYO1F MYO1H MYO7B NABP1 NADK NAMPT NANS NCF1 NCF2 NCF4 NCMAP NCR1 NCR3LG1 NDEL1 NECAB2 NEDD9 NEIL3 NETO2 NEU4 NEURL3 NFAM1 NFATC2 NFE2 NFIL3 NFKB1 NFKB2 NFKBIA NFKBIB NFKBIZ NHLH1 NIFK NIP7 NIPAL1 NIPAL4 NKAIN2 NKX3-1 NLRC4 NLRP12 NLRP3 NLRP6 NME1 NME2 NNMT NOCT NOL10 NOLC1 NOP16 NOP2 NOP56 NOP58 NPFFR1 NPPA NPPC NPTX1 NPTX2 NPW NR4A1 NR4A2 NR4A3 NRBF2 NRG3 NRIP3 NSG1 NSUN7 NT5DC4 NTMT1 NTNG2 NUAK2 NUDT11 NUDT16 NUP98 NXT1 OASL ODC1 OGFRL1 OLR1 OR2AT4 OR52K1 OR52N1 OR52N5 OR6B2 OR6B3 OR8S1 ORAI2 ORM1 ORM2 OSCAR OSGIN2 OSM OTUD4 OTUD7B OTX1 OXGR1 P2RY13 P2RY2 PACRG PACSIN2 PADI2 PADI4 PAG1 PAK1IP1 PANX1 PANX2 PARD6A PARD6B PAX1 PAX6 PCTP PDE12 PDE4B PDK4 PEAK3 PELI1 PER2 PEX5L PF4 PF4V1 PFDN2 PFKFB2 PFKFB3 PFKFB4 PGBD5 PGLYRP1 PGS1 PHACTR1 PHC2 PHLDA1 PHLDA2 PHOSPHO1 PHTF1 PHYHIPL PI15 PI3 PIGA PIGW PIK3CD PIK3R5 PILRA PIM1 PIM3 PISD PITPNC1 PKP2 PLAGL2 PLAT PLAU PLAUR PLB1 PLBD1 PLEK PLEKHB1 PLEKHG7 PLIN3 PLIN5 PLK3 PLPPR1 PLS1 PLSCR1 PLSCR2 PLXNC1 PMAIP1 PMP2 PMP22 PNO1 PNP PNPLA1 PNPLA8 POLD4 POLR1C POLR1E POLR1F POLR1G POMP POP1 POU3F1 PPA1 PPAN PPBP PPIF PPP1CB PPP1R15A PPP1R15B PPP1R3B PPRC1 PPTC7 PRDM8 PRELID1 PREX1 PRG4 PRKCB PROK2 PRR7 PRRG4 PRX PTAFR PTGER2 PTGS2 PTPDC1 PTPN1 PTPN5 PTPN6 PTPRC PTPRE PTRH2 PTX3 PUS1 PUS3 PUS7 PWWP3B PXDC1 QPCT QTGAL R3HDM4 RAB11FIP1 RAB11FIP4 RAB17 RAB19 RAB20 RAB27A RAB39B RAB3B RAB3D RAB5A RAB5IF RAB8B RAC2 RALB RAN RASAL1 RASD1 RASGRP4 RASSF2 RASSF3 RASSF5 RBBP8 RBKS RBM11 RBM47 RCAN1 REL RELB RELT REM2 REPS2 RESF1 RFLNB RFX2 RGCC RGL4 RGS16 RGS18 RGS19 RGS2 RGS7 RHAG RHCG RHOB RHOBTB3 RHOG RHOU RILPL2 RIMS1 RIN3 RIOK1 RIPK2 RIPK4 RIPOR2 RLIM RLN3 RND1 RND3 RNF122 RNF144B RNF149 RNF151 RNF19B RNF222 RNF225 ROPN1B ROPN1L RP2 RPF2 RPGR RPH3A RPL17 RPL22L1 RPL36A RPS10 RPS17 RPS6KA1 RRAD RRAGD RRP12 RRP9 RRS1 RUBCNL RUMY1 RYBP S100A1 S100A11 S100A12 S100A16 S100A2 S100A3 S100A8 S100A9 S100P S1PR3 S1PR4 SACK1E SACK1G SAMD4A SAMSN1 SAT1 SBNO2 SCRN1 SDC4 SDCBP SDE2 SDS SEC14L1 SEC14L2 SEC14L5 SECISBP2L SECTM1 SEH1L SELE SELENOK SELENOS SELL SELPLG SEMA4A SEMA4B SEMA4D SEPTIN3 SERPINA1 SERPINA3 SERPINB1 SERPINB2 SERPINB8 SERPINB9 SERPINE1 SERPINE2 SERTAD1 SESN2 SEZ6 SGK1 SGMS2 SH2B2 SH2D5 SH2D6 SH3GL3 SHB SHC4 SHISA3 SHISA9 SHKBP1 SHROOM3 SIGLEC10 SIGLEC14 SIGLEC9 SIK1 SIPA1L2 SIRPB1 SIRPB2 SIRPD SKA3 SKIL SLA SLAMF1 SLAMF9 SLC10A6 SLC11A1 SLC12A2 SLC12A6 SLC16A1 SLC16A3 SLC16A6 SLC19A1 SLC19A2 SLC1A5 SLC20A1 SLC22A1 SLC22A4 SLC24A2 SLC25A25 SLC25A33 SLC25A37 SLC25A44 SLC25A48 SLC26A8 SLC27A6 SLC2A14 SLC2A3 SLC31A2 SLC36A2 SLC39A1 SLC39A14 SLC41A1 SLC45A4 SLC50A1 SLC51A SLC51B SLC6A17 SLC6A6 SLC7A1 SLC7A11 SLC7A3 SLC7A5 SLC8A2 SLC9B2 SLCO4A1 SLCO4C1 SLITRK3 SMAP2 SMCHD1 SMCO3 SMIM3 SMIM41 SMN1 SNAI1 SNN SNRPB SNRPD1 SNX10 SOCS1 SOCS2 SOCS3 SOD2 SOFU1 SORL1 SOSTDC1 SOWAHA SOWAHC SOX17 SOX7 SP6 SPACDR SPAG4 SPAG5 SPATA2L SPATA32 SPDYA SPHK1 SPI1 SPINK1 SPINK8 SPMIP2 SPOCD1 SPRED3 SPRY1 SPSB1 SPTB SPTBN5 SPTLC3 SRGN SRPK1 SRSF2 SRSF3 SSH2 ST20-MTHFS ST3GAL1 STC1 STK17A STK17B STK26 STK4 STK40 STRIP2 STX11 STX3 STXBP2 STXBP5L SULT1B1 SV2B SV2C SVIP SYAP1 SYNDIG1 SYT8 SYTL3 TAC1 TACC3 TACSTD2 TAF11L2 TAF13 TAF4B TAF9 TAFA5 TAGAP TAGLN2 TALDO1 TAP1 TBXAS1 TCIM TCN1 TEAD4 TES TEX14 TFPI2 TFRC TGFA TGIF1 THBD THBS1 THEMIS2 TIFA TIGD3 TIMM8A TINAG TIPARP TLCD3A TLE3 TLNRD1 TLR1 TLR2 TLR4 TLR8 TM4SF1 TMCC3 TMEFF2 TMEM154 TMEM158 TMEM179 TMEM185B TMEM215 TMEM217 TMEM252 TMEM272 TMEM45B TMEM70 TMEM71 TMEM88 TMEM95 TMIGD3 TMT1B TNFAIP3 TNFAIP6 TNFRSF10B TNFRSF10C TNFRSF10D TNFRSF12A TNFRSF1B TNFSF13B TNFSF14 TNFSF9 TNIP2 TNNI2 TOMM40 TOMM5 TOP1 TP53BP2 TRAF3IP2 TRAF3IP3 TREM1 TREML2 TRIB1 TRIM25 TRIML2 TRMT10C TRMT6 TRPM6 TSC22D2 TSC22D3 TSEN34 TSPEAR TSR1 TTC9 TTLL9 TTPAL TUBA1C TUBA4A TUBB1 TUBB2A TUBB4A TUBB4B TUBB6 TUT7 TWNK TXN TYMP UAP1 UBALD2 UBAP1 UBASH3B UBE2D1 UBE2D3 UBE2N UBE2S UBXN2B UGCG UGDH UGT8 ULBP1 ULBP2 ULBP3 UPP1 URB2 USP15 USP2 USP32 UTP11 UTP15 UTP3 UTP4 VASP VDR VEGFA VMP1 VNN1 VNN2 VPS37B VPS9D1 VSIR VSTM1 WARS1 WAS WDR3 WDR43 WDR74 WTAP XIRP1 XIRP2 XKR8 XPO6 YBX3 YOD1 YRDC YWHAG ZBTB21 ZC3H12A ZC3HAV1 ZDHHC18 ZDHHC9 ZFAND5 ZFP36 ZNF200 ZNF217 ZNF267 ZNF281 ZNF331 ZNF367 ZNF410 ZNF593 ZNF804B ZNF878 ZPLD1 ZPR1 ZYG11A

Column: jci-135-184075-s176.xlsx-down_DPN-Gene
Genes (731): ABCA10 ABCA6 ABCB5 ABCC10 ABCC3 ABO ACCS ACE ACOT11 ACP5 ACSL6 ACVR1C ADAM12 ADAM20 ADAM33 ADAMDEC1 ADAMTS10 ADAMTS12 ADAMTS18 ADAP2 ADCK1 ADCYAP1 ADGRG5 ADH1B ADORA1 AGAP5 AIFM3 AKR1C8 ALDH1L1 ALPK2 AMACR AMHR2 AMT ANKFN1 ANO9 ANXA2R APCDD1L APOB APOBEC3D APOBEC3F APOBEC3H APOL5 AQP7 ARHGEF4 ARL5C ASAP3 ASB2 ASIC1 ASPM ATP8B4 B3GALT5 B3GNT3 BAHCC1 BCAS4 BCL11B BCL2L2-PABPN1 BCL9L BIVM BLK BLNK BMF BMPER BOC BPIFB1 BPIFB4 BTLA BUB1 C10orf143 C1QTNF4 C1QTNF6 C2 C20orf203 C20orf96 C21orf58 C4A C4B C4BPB C4orf50 C6 C6orf141 C6orf163 C7 CA12 CABP1 CABP4 CALN1 CAPN12 CAPN14 CARD11 CARMIL2 CBLN3 CCDC102B CCDC136 CCDC141 CCDC142 CCDC169 CCDC8 CCL14 CCL16 CCL19 CD160 CD163L1 CD1C CD1E CD2 CD200R1 CD207 CD209 CD247 CD248 CD33 CD3D CD3E CD3G CD40LG CD6 CD80 CD96 CDC25B CDCA3 CDCA7 CDIN1 CDK18 CDON CES3 CES4A CFAP298-TCP10L CFI CGREF1 CIITA CIROZ CKAP2L CLCNKA CLDN7 CLDND2 CLEC10A CLEC19A CLEC4F CLECL1 CLHC1 CLNK CLSTN3 CMBL CNTNAP3B COL1A1 COL3A1 COL4A4 COL6A6 COLQ COQ8A CPAMD8 CPB1 CPT1C CPXM1 CPZ CREB3L1 CRHR2 CROCC2 CRTAM CTAGE4 CTSG CTSW CTXN1 CUX2 CXCR3 CYP11A1 CYP2E1 CYP46A1 CYP4F22 CYTL1 D2HGDH DACT1 DACT2 DBP DBX2 DCHS2 DCT DET1 DLG4 DLX6 DMKN DMRT3 DNAH9 DNASE1 DNM1 DOC2A DPYS DRAXIN DRD2 DTWD1 DYNLT2B ECHDC2 EDA2R EFNA5 EFNB3 EMID1 EMILIN1 EOMES EPHA1 EPHB3 ERVFRD-1 EVL EVPL EXOC3L1 EXOC3L2 EXOC3L4 EYA1 EZHIP FAM124B FAM13C FAM167B FAM184B FAM20A FBLN7 FBXL22 FBXL8 FBXO41 FBXW10 FCER2 FCN2 FCRL3 FCRL5 FCRL6 FDXR FGD1 FGF11 FGF17 FHAD1 FIGNL2 FLG FLRT2 FLT3LG FMO1 FOLR2 FOXD2 FOXS1 FREM3 FRMD7 FSD1 GABRD GAL3ST4 GALR1 GATA3 GCNT2 GCSAM GDF7 GDPD3 GFI1 GHRHR GIMAP1 GIPC3 GLI2 GLIS1 GNB3 GNRH1 GOLGA8M GOLGA8N GPR135 GPR15 GPR174 GPR55 GPR78 GPR88 GRAP GRIK4 GRIN2D GRIP2 GSDMA GSDMB GTSE1 GVQW3 GZMA H1-3 H1-5 H2BC14 H2BC9 H3C11 H3C12 H3C3 H3C7 H3C8 HCN3 HCN4 HDAC10 HDAC8 HEATR4 HEATR9 HEMK1 HFE HHIPL1 HJURP HLA-DMB HLA-DOA HOXA10 HOXA11 HOXA13 HOXA2 HOXA3 HOXA4 HOXA5 HOXA6 HOXA9 HOXB3 HOXB5 HOXC10 HOXC11 HOXC4 HOXC5 HOXC6 HOXD10 HOXD3 HOXD4 HSD11B2 HSF4 HTR2B IFFO1 IGDCC4 IGF1 IGF2 IGFN1 IGSF10 IHO1 IKBKE IKZF3 IL12RB2 IL21R IL23R IL2RB IL7 INKA1 INSRR INSYN2B IQSEC3 IRX6 ISM1 ITIH1 JAKMIP3 KAT2A KCNA3 KCNJ1 KCNJ16 KCNJ5 KCNJ8 KCNMB3 KCNQ4 KCNS2 KCNT1 KCP KIF18B KIF20A KLF8 KLHL17 KLRG1 KLRG2 KRT15 KRTAP5-7 KY L3HYPDH L3MBTL1 LASP1NB LAT LAX1 LCK LGALS4 LHCGR LILRB5 LIPJ LIPT2 LOXL3 LPAR4 LPAR6 LRCOL1 LRFN3 LRP1B LRRC17 LRRC2 LRRC27 LRRC63 LRRC66 LRRC71 LRRN2 LTC4S LVRN LY6H LY9 M1AP MAB21L1 MACROH2A2 MAMSTR MAN1C1 MAP3K12 MAP4K1 MAPK12 MAT1A MCEE MEOX2 MESP1 METTL24 METTL27 MILR1 MINDY4 MKI67 MMP11 MMP23B MOV10L1 MRGPRF MRGPRX2 MRI1 MROH7 MS4A1 MS4A14 MS4A2 MS4A4E MSS51 MST1R MUC16 MUC20 MUC5B MUSK MYBL2 MYCBPAP MYO1A MYO7A MZB1 NBPF1 NBPF11 NEFL NEFM NHLRC4 NINL NIPSNAP3B NLRC3 NMNAT3 NOL3 NOS1AP NOVA2 NOX5 NPC1L1 NPIPA9 NPM2 NR2F2 NRROS NRXN2 NTN5 NUGGC NUSAP1 NYNRIN ODAD2 OLFM2 OMP ONECUT1 OR2C3 OR2L2 OR2L5 OR52H1 OR9A4 P2RY4 P2RY6 P4HA3 PACSIN1 PARP15 PAX5 PCDH12 PCDH18 PCDHA13 PCDHGA12 PCDHGA8 PCED1B PCK1 PCNX2 PDE6B PEAR1 PEX11A PIF1 PIK3R6 PLA2G2D PLA2G5 PLA2R1 PLCH2 PLCXD3 PLEKHG6 PLEKHH3 PNMA3 PNPLA3 POLN POLQ POU2AF1 POU6F2 PPARGC1B PPFIA4 PPP1R1B PRCD PRDM6 PRICKLE4 PRKCQ PRND PROK1 PROM2 PRPF40B PRR12 PRR4 PSEN2 PSORS1C1 PTCH2 PTCHD4 PTGDR PTGFR PTPRQ PYHIN1 PYROXD2 RAB3A RAB40AL RAB42 RAD51B RAD51D RASA4 RASA4B RASD2 RASGRF1 RASGRP1 RBM45 RBP5 RDH16 REN RHEX RHOD RIBC2 RIMBP3 RIPOR3 ROR2 RORC RSPO1 RSPO3 RTKN2 RTN4RL1 RUNX1T1 RYR1 SALL4 SAMD10 SAMD3 SARDH SARS2 SCART1 SCEL SCGB2B2 SEMA5B SEPTIN1 SERTAD4 SFRP2 SH2D1A SHANK1 SIAE SIDT1 SIGLEC1 SIGLEC11 SIGLEC6 SIGLEC8 SIRPG SIRT4 SIT1 SIX1 SIX5 SKAP1 SKP2 SLAMF7 SLC12A5 SLC15A2 SLC18A2 SLC18B1 SLC38A6 SLC40A1 SLC45A3 SLC46A1 SLC4A8 SLC5A4 SLC7A8 SLC9A9 SLCO1B3 SLFN12L SMAD6 SMC1B SMPD3 SOBP SOX1 SOX12 SPAG8 SPC24 SPIC SPICE1 SPON1 SPRN SRRM3 SSC5D ST3GAL5 ST6GAL2 ST8SIA1 STAB1 STMN2 STRA6 STYXL2 SVEP1 SYNGAP1 TAMM41 TAS2R10 TAS2R13 TAS2R14 TAS2R19 TAS2R3 TAS2R4 TAS2R5 TAS2R50 TBC1D24 TBC1D2B TBX19 TBX6 TCF23 TCP10L TDRD15 TDRD6 TESPA1 TEX12 TEX15 TFAP2B TFAP2E TH THEMIS THRSP TICRR TIFAB TIGIT TLDC2 TLR7 TMC2 TMEM106A TMEM150B TMEM182 TMEM196 TMEM200A TMEM229B TMEM45A TMEM59L TMEM63A TMEM86A TMEM94 TMPRSS13 TNNT2 TPRG1 TPSAB1 TPSD1 TPSG1 TRAT1 TRIM17 TRIM46 TRIM50 TRIM67 TROAP TRPM2 TRPV4 TSHR TSSK1B TSSK6 TTC16 TTC24 TTC34 TTK TTN TVP23A TXK UAP1L1 UBASH3A UBE2L5 UBL4B UBQLN3 UBQLNL UPP2 USP35 VASH2 VAX2 VEGFD VILL VSTM5 WDR27 WNT3 XCL1 YY2 ZAP70 ZBED8 ZBTB12 ZBTB25 ZFHX4 ZFP14 ZIC1 ZIC4 ZKSCAN3 ZKSCAN4 ZNF114 ZNF133 ZNF135 ZNF154 ZNF19 ZNF221 ZNF223 ZNF248 ZNF257 ZNF284 ZNF33B ZNF391 ZNF454 ZNF469 ZNF491 ZNF497 ZNF517 ZNF519 ZNF521 ZNF555 ZNF619 ZNF676 ZNF681 ZNF683 ZNF69 ZNF70 ZNF774 ZNF792 ZNF827 ZNF835 ZNF860 ZNF862 ZNF90 ZNF99 ZSCAN2 ZSCAN23

Column: jci-135-184075-s179.xlsx-B_-_Top_150_expressed_genes-gene_name
Genes (150): A2M ACTA2 ACTB ACTG1 ADIRF ANGPTL7 ANXA1 ANXA2 APOD B2M C1R C1S CD63 CD74 CD81 CD9 CLU COL1A1 COL1A2 COL6A2 CST3 CXCL14 DCN EDF1 EEF1A1 EEF1G EEF2 FAU FLNA FN1 FTH1 FTL GAPDH GSN HLA-A HLA-B HLA-DRA HLA-DRB1 HLA-E IFITM3 IGFBP4 IGFBP6 IGFBP7 LGALS1 LGALS3 MGP MPZ MYL6 MYO15B NACA NDRG2 PFDN5 PLA2G2A PMP22 PPIA PPIB PSAP PTGDS RACK1 RPL10 RPL10A RPL11 RPL12 RPL13 RPL13A RPL14 RPL15 RPL17 RPL18 RPL18A RPL19 RPL21 RPL23 RPL23A RPL24 RPL26 RPL27 RPL27A RPL29 RPL3 RPL30 RPL31 RPL32 RPL34 RPL35 RPL35A RPL36 RPL36A RPL37 RPL37A RPL38 RPL39 RPL4 RPL41 RPL5 RPL6 RPL7 RPL7A RPL8 RPL9 RPLP0 RPLP1 RPLP2 RPS10 RPS11 RPS12 RPS13 RPS14 RPS15A RPS16 RPS17 RPS18 RPS19 RPS2 RPS20 RPS21 RPS23 RPS24 RPS25 RPS27 RPS27A RPS29 RPS3 RPS3A RPS4X RPS5 RPS6 RPS7 RPS8 RPS9 RPSA S100A10 S100A11 S100A6 S100B SERF2 SERPINF1 SERPING1 SPARC SRRM2 TAGLN TIMP1 TIMP2 TMSB10 TMSB4X TOMM7 TPT1 TUBA1A TXNIP VIM

Column: jci-135-184075-s180.xlsx-P_0_05-Gene
Genes (1132): ABAT ABCA2 ABCA6 ACE ACKR1 ACKR2 ACKR3 ACKR4 ACSL5 ACVRL1 ADA ADAM15 ADAM23 ADAM28 ADAM33 ADAMTS1 ADAMTS8 ADCY4 ADCY7 ADCYAP1 ADD3 ADGRL3 ADGRL4 ADH1B ADM ADORA3 ADRA2A ADRA2C AGTR1 AHNAK2 AHR AIF1L AJM1 AKAP19 AKR1C1 AKR1C2 AKR1C3 ALAS2 ALDH1A2 ALDH6A1 ALDOC ALS2CL ALX1 ALX4 ANGPT2 ANGPT4 ANGPTL2 ANGPTL4 ANGPTL5 ANGPTL7 ANK3 ANKRD18A ANKRD29 ANO1 ANPEP AOX1 APCDD1 APLNR APOA1 APOBEC3A APOL1 APOL3 APOL4 AQP1 ARAP2 ARAP3 ARHGAP15 ARHGAP17 ARHGAP22 ARHGAP39 ARHGAP44 ARHGEF10 ARHGEF15 ARHGEF26 ARL4C ARSG ARSL ART3 ARTN ASPA ASPN ASTN2 ATOH8 ATP10A ATP1A2 ATP1A4 ATP1B1 ATP1B2 ATP2A3 ATP2B2 ATP5F1E AVPR1A AVPR2 B3GAT1 B4GALNT4 BACE2 BACH2 BAIAP2L1 BANK1 BASP1 BBLN BCAM BCAS1 BCL2 BCL3 BCL6B BCL9 BCOR BDH1 BEST1 BIN1 BIRC3 BMAL2 BMP5 BMP6 BMP7 BMP8B BMX BOC BRSK1 BRSK2 BTC C11orf96 C12orf56 C12orf75 C12orf76 C14orf132 C15orf61 C16orf89 C1QTNF2 C1orf198 C1orf94 C2 C2CD4C C2orf72 C3 C3AR1 C4A C4B C4BPB C6orf132 C6orf141 CAB39L CACHD1 CACNA1H CADM1 CADM2 CADM3 CADM4 CAMK2B CAMK2N1 CAMKK1 CAPN2 CARD11 CARNS1 CASP10 CAV1 CCBE1 CCDC184 CCDC3 CCDC50 CCDC69 CCDC80 CCDC85B CCL13 CCL14 CCL19 CCL22 CCM2L CCN1 CD24 CD248 CD34 CD36 CD55 CD70 CD74 CD84 CD93 CDA CDC42EP2 CDH11 CDH13 CDH15 CDH19 CDH2 CDH5 CDHR4 CDKN1B CDKN2C CDON CDYL2 CECR2 CELF2 CELSR1 CEP97 CFAP57 CFD CGN CHD7 CHL1 CHP2 CHPF CHRD CHST2 CHST3 CHST7 CHST9 CILP CILP2 CIMAP1B CIT CLDN19 CLDN5 CLEC12A CLEC14A CLEC17A CLEC1A CLEC3B CLEC5A CLEC7A CLIC6 CLIP4 CMA1 CMKLR2 CMTM5 CMTM7 CNKSR3 CNP CNTN1 COBL COL28A1 COL4A6 COL6A1 COL6A2 COL6A3 COMMD6 CORO2B COX14 COX7A1 COX7C CP CPB1 CPLX1 CPNE5 CPZ CRACR2B CRIP1 CRLF1 CRTAC1 CRYAB CRYM CSF2RA CSF3R CSMD2 CSRNP1 CTHRC1 CTNNAL1 CTSK CTXND1 CX3CL1 CX3CR1 CXCL1 CXCL14 CXCL2 CXCR1 CYB5R2 CYP2U1 CYP2W1 CYP3A5 CYYR1 DAB2 DACT2 DBN1 DCHS1 DCLK1 DCN DEFB1 DEFB124 DEPDC7 DHH DIAPH2 DIPK1B DIPK2B DKK1 DLL1 DLL4 DLX1 DLX2 DLX3 DMD DMRT3 DNM1 DOC2B DOCK11 DOCK3 DOCK6 DOK2 DOK6 DPP4 DRAXIN DRD2 DSC3 DTX1 DUOX1 DUOX2 DUOXA1 DUSP1 DUSP23 DYSF EBF1 EBF3 ECSCR EDAR EDN1 EDNRB EEF2K EEIG1 EFCC1 EFEMP1 EGFL7 EGLN3 EGR1 EIF3E ELANE ELF4 ELFN1 ELK3 ELOVL7 EMCN EMILIN2 EMP1 EMX2 EN1 ENHO ENPP2 ENTPD2 ENTPD3 ENTREP1 EPAS1 EPB41L4B EPHA4 EPHB3 EPHB4 ERBB3 ERG ERRFI1 ESAM ESPN EXOC3L2 EYA1 EYA2 F10 FA2H FABP3 FABP4 FABP5 FADS1 FADS2 FAM110D FAM117A FAM171A1 FAM180B FAM181B FAM222A FAM43A FAM53B FAM89A FAP FBLN1 FBLN2 FBN1 FBXO2 FCER2 FCHO1 FER1L5 FFAR2 FGD5 FGF18 FGR FHOD3 FIGN FKBP1A FLNC FLRT1 FLRT3 FLT1 FLT4 FMNL2 FMO1 FMO3 FOS FOSB FOXD3 FOXO1 FREM2 FREM3 FRMD5 FRRS1L FSD1 FTCD FUT1 FXYD1 FXYD3 FZD10 FZD4 GABARAPL1 GABRA2 GABRA3 GABRB3 GABRG1 GABRP GAL3ST1 GALNT12 GALNT15 GALNT16 GALNT17 GALNT2 GAPT GAS1 GAS2L3 GAS6 GAS7 GATA2 GATM GCGR GDF6 GEM GFOD1 GFPT2 GFRA3 GIMAP1 GIMAP4 GIMAP6 GIMAP7 GIMAP8 GJA5 GJB2 GJB6 GLIPR2 GNA14 GNG11 GNG2 GNG7 GNLY GPM6B GPNMB GPR155 GPR37L1 GPR68 GPR78 GPR83 GPRC5A GPT GRAMD1B GREM1 GRIA1 GRIK2 GRIK5 GSC GSTO2 GUCY1A1 GULP1 GZMB HADH HAMP HAVCR2 HBA1 HBA2 HBB HBG1 HDAC11 HEG1 HEPACAM HES4 HEXB HHIP HID1 HIP1R HIPK2 HK3 HLA-DOA HLA-DRB1 HLA-DRB5 HLA-E HMGA2 HOXB2 HOXB4 HOXC10 HOXC11 HOXC12 HOXC13 HPDL HPS5 HRCT1 HS3ST4 HSD11B1 HSD3B7 HSF4 HSPA12A HSPA12B HSPB6 HTR1D HTRA3 HTRA4 HYDIN ICA1 ICAM2 ID1 IER2 IER3 IER5 IFI27 IGDCC4 IGF2 IGFBP3 IGFBP5 IGSF11 IGSF21 IL13RA1 IL15RA IL1R1 IL33 IL34 IL4R ILDR2 INSC IQGAP2 IRF6 IRF8 IRX2 IRX3 ISL2 ISM1 ITGA11 ITGA2 ITGA3 ITGA5 ITGB5 ITGB8 ITIH1 ITIH3 ITIH5 ITM2A ITPRID2 JAG1 JAG2 JPH4 JUN JUNB JUND KALRN KANK3 KCNH2 KCNJ10 KCNJ12 KCNJ15 KCNJ2 KCNJ8 KCNK2 KCNK5 KCNMB4 KCNN3 KCNQ3 KCP KCTD12 KIAA0040 KIF21A KIF26B KIF5A KLF15 KLF2 KLF4 KLF8 KRABD3 KRT16 KRT25 L1CAM L1TD1 LAMA5 LAP3 LAT2 LCN10 LDAF1 LDB2 LDHD LFNG LGI4 LGR6 LHX6 LILRA6 LILRB5 LIMS3 LIMS4 LMCD1 LMO2 LMTK1 LMX1A LMX1B LOXL1 LOXL2 LPAR5 LPCAT1 LRATD2 LRFN5 LRRC15 LRRC32 LRRC38 LRRC4 LRRC4C LRRC61 LRRC8B LRRFIP1 LRRN1 LRRN4CL LRRTM1 LRRTM4 LSAMP LSMEM2 LVRN LZTS3 MACROD2 MAF MAL MALL MAN2A2 MANSC1 MAP1LC3B2 MAPK11 MAPK15 MAPRE2 MASP1 MBOAT2 MBP MCF2L MCUB MDFIC MDGA1 MDK MECOM MEDAG MEGF9 MEOX1 METRN MFAP4 MFAP5 MFNG MGLL MGP MGST2 MICAL3 MITF MLKL MMP17 MMP2 MMP27 MMP9 MMRN1 MMRN2 MOXD1 MRGPRF MRTFB MSI1 MSR1 MSX1 MSX2 MUC1 MUC5B MUC6 MYADM MYCT1 MYH14 MYH9 MYL6 MYO3A MYO5C MYO7B MYOC MYOT MYRF NAPEPLD NBL1 NCAM1 NCAM2 NCDN NDRG2 NDST3 NEDD4L NEFM NIM1K NINJ2 NIPAL2 NKG7 NLGN3 NLGN4X NLRC5 NNMT NOSTRIN NOTCH3 NOTCH4 NOVA2 NOX4 NPR1 NR4A1 NRCAM NRP2 NRXN1 NRXN3 NT5E NTAN1 NTF3 NTM NUPR1 NXN NXPH3 OCIAD2 OLR1 OMG OPCML OTUD7B OXCT2 P2RX7 P2RY12 P2RY14 PADI2 PAIP2B PAM PAQR6 PAQR8 PARVB PARVG PAX9 PCDH10 PCDH9 PCDHB4 PCOLCE2 PCSK1N PDCD1LG2 PDE1C PDE2A PDE4A PDE4B PDE6B PDLIM1 PDLIM4 PDZD2 PDZD4 PECAM1 PEG10 PFKP PGA3 PGA4 PGF PIK3C2B PIK3R3 PIK3R5 PIM1 PIM3 PKIA PKN3 PKP2 PLA2G5 PLAG1 PLAT PLAU PLCG2 PLCH1 PLD4 PLEKHB1 PLIN2 PLK5 PLP1 PLP2 PLSCR1 PLVAP PLXNA2 PLXNA4 PLXNC1 PNP PODN PODXL POLE4 POLR2F POU3F1 PPL PPM1K PPP1R13L PPP1R14B PPP1R16B PPP1R36 PPP1R9A PPP2R2B PRAM1 PRCP PRDM16 PREX1 PRF1 PRG4 PRIMA1 PRKCA PRKCH PRMT6 PROCR PRPH PRR29 PRRX1 PRRX2 PRUNE2 PSAT1 PSRC1 PTCH1 PTGDR2 PTGES PTGFRN PTGIR PTGIS PTK6 PTN PTP4A3 PTPRB PTPRJ PTPRM PXDC1 PXDNL PYHIN1 PZP QKI RAB11FIP4 RAB17 RAB6B RAMP2 RAMP3 RAPGEF3 RARB RASA4 RASD1 RASGEF1C RASGRF1 RASIP1 RBP7 RDH10 RDX RECQL4 REEP6 RELN REXO2 RFTN2 RFX8 RGCC RGS11 RGS16 RGS2 RGS3 RHBDF1 RIPK3 RIPOR3 RNF152 RNF157 ROBO4 RPL23 RPL26 RPL27 RPL31 RPL32 RPL34 RPL39 RPL6 RPL9 RPLP0 RPLP1 RPS12 RPS13 RPS14 RPS18 RPS20 RPS24 RPS27A RPS29 RPS3A RPS5 RPS6KA1 RPS6KL1 RTKN RUNX2 RXRG RYR1 S100A13 S100A4 S100A9 S1PR1 SACK1F SAMD14 SAMHD1 SCARA5 SCARF1 SCN4B SCN7A SCN9A SCNN1B SCRN1 SDK1 SDK2 SEC14L4 SEC14L6 SECISBP2L SECTM1 SELP SEMA3B SEMA3C SEMA3F SEMA4B SEMA6B SEMA6D SEMA7A SEPTIN3 SERINC5 SERPINI1 SERTM1 SFRP1 SGK1 SH2D3C SH3BP1 SH3RF2 SHANK3 SHC3 SHC4 SHE SHH SHMT1 SHOX2 SHROOM3 SIGLEC10 SIK1 SIPA1 SIPA1L2 SIX1 SLC15A3 SLC1A3 SLC1A7 SLC22A17 SLC22A23 SLC24A4 SLC27A3 SLC2A14 SLC2A3 SLC2A5 SLC35F3 SLC43A3 SLC4A3 SLC6A13 SLC6A16 SLC6A20 SLCO2A1 SLCO4A1 SLIT1 SLIT2 SLITRK2 SLITRK4 SLITRK5 SMCO2 SMIM43 SMIM5 SMOC1 SMOC2 SMOX SNCAIP SNCG SNX30 SNX9 SOCS3 SORCS1 SORCS3 SORL1 SOX17 SOX18 SOX2 SOX6 SOX8 SOX9 SPATA13 SPIB SPINT2 SPMIP5 SPNS2 SPOCK1 SPON2 SPRY1 SPRY4 SPSB1 SQOR SRGAP2B SRGAP2C SSH1 SSUH2 ST3GAL6 ST6GALNAC2 STAB2 STAC STAC2 STARD13 STARD8 STC1 STEAP4 STING1 STK32A STK32B SULF1 SULF2 SULT1C2 SYT11 SYT6 TACR1 TACSTD2 TAFA5 TAGLN TAGLN2 TAL1 TBC1D8 TBX1 TEKT2 TENM3 TGFBI THSD1 THSD7A TIE1 TINAGL1 TIPE3 TJP2 TLCD4 TLDC2 TLE1 TLE6 TLNRD1 TM4SF1 TMED3 TMEM100 TMEM132A TMEM132B TMEM176A TMEM176B TMEM204 TMEM255A TMEM255B TMEM273 TMEM86A TMOD2 TMPRSS5 TMSB4X TNFAIP2 TNFRSF11B TNFRSF19 TNFSF10 TNFSF14 TNFSF9 TNMD TOB2 TOX TP53I11 TPBG TPO TPRG1 TPT1 TRAF3IP2 TRAF5 TREM2 TREML1 TRIB1 TRIM29 TRIM47 TRIM9 TRPM2 TRPM4 TRPM6 TRPV3 TSHZ2 TSPAN12 TSPAN15 TSPAN5 TSPAN7 TSPAN8 TTYH1 TTYH2 TUBA4A TUBB2A TUBB2B TUBB6 TVP23A TWIST2 UNC79 UQCRB UQCRH UQCRQ USHBP1 USP11 USP6NL VEGFC VEGFD VIPR2 VPS13C VSIG2 VWA1 VWCE VWF VXN WDR17 WDR86 WFIKKN2 WNT10B WNT11 WNT2 WSCD1 XG XPNPEP2 ZC2HC1A ZCCHC24 ZEB2 ZFP36 ZIC1 ZIC4 ZNF135 ZNF229 ZNF285 ZNF334 ZNF385A ZNF385D ZNF423 ZNF488 ZNF521 ZNF536 ZNF544 ZNF608 ZNF667
